Paper: PMC12786358
Source: Rummagene, which extracts columns of genes from supplementary tables. Genes are given as human symbols even where the study used another organism, and not in the table's order.

Column: ADVS-13-e02801-s001.docx-1-Primary_antibodies
Genes (10): TSG101, PECAM1, BMP6, GAPDH, MSX2, BMPR2, CD9, CD63, SMAD1, RUNX2
